Paper: PMC6206573
Gene lists read by software from the paper's tables and supplementary files (Rummagene). Names were converted to human gene symbols, whatever the organism studied; row order is not kept.

Column: 4050714.f1.xlsx-Table_S1-Unnamed_2
Caption: BXXXT compounds and their targets (Table S1). Disease associated genes (Table S2). DrugBank drugs and their targets (Table S3). All representative compounds in BXXXT and their CS values (Table S4). Enrichment analysis for MF ontology (Table S5). Enrichment analysis for BP ontology (Table S6). Enrichment analysis for CC ontology (Table S7). Results of network module analysis (Table S8). The targets of BXXXT herbs (Table S9)  Click here for additional data file
Genes (2145): AADAC, ABAT, ABCA1, ABCA7, ABCB1, ABCB4, ABCB7, ABCC1, ABCC2, ABCC4, ABCC5, ABCC8, ABCD1, ABCG1, ABCG2, ABCG5, ABCG8, ABHD6, ABL1, ABRA, ACACA, ACACB, ACAD10, ACAD8, ACAD9, ACADL, ACADM, ACADS, ACADSB, ACADVL, ACAN, ACAT1, ACBD7, ACE, ACE2, ACHE, ACKR3, ACLY, ACMSD, ACO1, ACO2, ACOT1, ACOT11, ACOT13, ACOT2, ACOT4, ACOT7, ACOT8, ACOX1, ACOX2, ACP3, ACP5, ACSBG1, ACSBG2, ACSL1, ACSL3, ACSL4, ACSL5, ACSL6, ACTA1, ACTA2, ACTC1, ACTR1A, ACTR1B, ACVR1, ACVRL1, ADA, ADA2, ADAM17, ADAR, ADARB1, ADAT3, ADCY1, ADCY10, ADCY2, ADCY3, ADCY4, ADCY5, ADCY6, ADCY7, ADCY8, ADCY9, ADCYAP1, ADCYAP1R1, ADGRE2, ADIPOQ, ADIPOR2, ADK, ADM, ADM2, ADO, ADORA1, ADORA2A, ADORA2B, ADORA3, ADRA1A, ADRA1B, ADRA1D, ADRA2A, ADRA2B, ADRA2C, ADRB1, ADRB2, ADRB3, ADSL, ADSS1, ADSS2, AFF1, AGER, AGPAT1, AGPS, AGRN, AGT, AGTR1, AGTR2, AHCY, AHCYL1, AHCYL2, AHR, AHSA1, AIFM1, AIRE, AK1, AK2, AK6, AKR1B1, AKR1B10, AKR1C1, AKR1C2, AKR1C3, AKR1C4, AKR7A2, AKT1, ALAD, ALAS1, ALAS2, ALB, ALDH18A1, ALDH1A1, ALDH1A2, ALDH1A3, ALDH2, ALDH3A1, ALDH3A2, ALDH5A1, ALDH7A1, ALDH9A1, ALKBH2, ALKBH3, ALLC, ALOX12, ALOX12B, ALOX15, ALOX15B, ALOX5, ALOXE3, ALPG, ALPI, ALPL, ALPP, AMY1C, AMY2A, AMZ2, ANG, ANGPT2, ANGPTL4, ANK1, ANKRD1, ANLN, ANPEP, ANXA1, ANXA5, AOAH, AOC3, AOPEP, AOX1, APAF1, APEX2, APLN, APLNR, APOA1, APOA2, APOA5, APOB, APOD, APOE, APOH, APOM, APP, APRT, AR, ARF1, ARF3, ARF4, ARF5, ARF6, ARG1, ARG2, ARHGAP27, ARHGDIA, ARHGEF11, ARHGEF16, ARHGEF18, ARHGEF25, ARHGEF26, ARHGEF5, ARR3, ARSH, ASAH1, ASAH2, ASAP1, ASIC3, ASL, ASPA, ASPH, ASPN, ASS1, ATF1, ATF3, ATF4, ATG10, ATIC, ATM, ATN1, ATP11A, ATP5F1A, ATP5F1B, ATP5F1C, ATP5MC2, ATP5PD, ATP6V0D1, ATP6V0D2, ATP7A, ATP8A1, ATR, ATXN2, AURKA, AVP, AVPR1A, AVPR1B, AVPR2, AZGP1, B2M, BACE1, BAD, BAK1, BAP1, BAX, BBC3, BBOX1, BCHE, BCL2, BCL2A1, BCL2L1, BCR, BCS1L, BDH1, BDH2, BDKRB1, BDKRB2, BDNF, BEX3, BFSP1, BGLAP, BGN, BHMT, BID, BIRC5, BLOC1S3, BLVRB, BMAL1, BMP2, BMP4, BOC, BRAP, BRCA2, BRI3, BRIX1, C2, C3, C3AR1, C4B, C5, C5AR1, C8G, CA1, CA12, CA13, CA14, CA2, CA3, CA4, CA5A, CA5B, CA6, CA7, CA9, CAB39, CACNA1C, CACNA1S, CAD, CALCA, CALCB, CALCOCO1, CALCR, CALM1, CALM2, CALM3, CAMK2B, CARD11, CARM1, CASP1, CASP3, CASP6, CASP7, CASP8, CASP9, CASR, CAT, CAV1, CBR1, CBS, CCK, CCKAR, CCKBR, CCL11, CCL16, CCL18, CCL19, CCL2, CCL20, CCL21, CCL25, CCL27, CCL28, CCL5, CCL8, CCN2, CCNA2, CCNB1, CCNC, CCND1, CCNF, CCR1, CCR10, CCR2, CCR3, CCR4, CCR5, CCR6, CCR7, CCR8, CCT4, CD1A, CD1D, CD1E, CD244, CD320, CD36, CD38, CD4, CD40, CD40LG, CD47, CD55, CD69, CD79B, CDC37, CDC42, CDH1, CDH6, CDK1, CDK19, CDK2, CDK4, CDK5, CDK5R1, CDK6, CDK7, CDK8, CDKN1A, CDKN1C, CDKN2A, CDS2, CDX2, CEBPB, CEBPD, CEBPE, CEBPG, CEL, CELA1, CENPK, CENPT, CEPT1, CERK, CERT1, CES1, CETN2, CETP, CFD, CFHR2, CFLAR, CFTR, CGA, CHAT, CHD9, CHDH, CHEK1, CHEK2, CHKA, CHKB, CHPT1, CHRDL1, CHRM1, CHRM2, CHRM3, CHRM4, CHRM5, CHRNA1, CHRNA3, CHRNA4, CHRNB1, CHRND, CHRNE, CHUK, CILK1, CIT, CKB, CKM, CKMT1A, CKMT1B, CKMT2, CLDN1, CLDN4, CLDN7, CLEC2B, CLEC4E, CLOCK, CLPS, CLYBL, CMA1, CNP, CNR1, CNR2, COASY, COL10A1, COL1A1, COL1A2, COL2A1, COL3A1, COL8A1, COLGALT1, COLGALT2, COLQ, COMT, COX4I1, COX5A, COX5B, COX6A2, COX6B1, COX6C, COX7A1, COX7B, COX7B2, COX7C, CPA1, CPA2, CPA4, CPA5, CPB1, CPOX, CPT1A, CPT1B, CPT2, CRAT, CRCP, CREB1, CREBBP, CREM, CRH, CRHR2, CRLS1, CRP, CRYGC, CS, CSF2, CSF3, CSN1S1, CSN3, CSNK2A1, CSTB, CTDSP1, CTLA4, CTNNA1, CTNNB1, CTRC, CTRL, CTSB, CTSC, CTSD, CTSG, CTSL, CUBN, CUL2, CX3CL1, CXCL1, CXCL10, CXCL11, CXCL12, CXCL13, CXCL16, CXCL2, CXCL3, CXCL5, CXCL6, CXCL8, CXCL9, CXCR1, CXCR2, CXCR4, CXCR5, CXCR6, CYB5A, CYB5R4, CYBA, CYCS, CYGB, CYP11B2, CYP19A1, CYP1A1, CYP1A2, CYP1B1, CYP20A1, CYP27A1, CYP2A6, CYP2B6, CYP2C18, CYP2C19, CYP2C8, CYP2C9, CYP2D6, CYP2E1, CYP2J2, CYP3A4, CYP3A43, CYP3A5, CYP3A7, CYP4A11, CYP7A1, CYSLTR1, CYSLTR2, CYTH1, DAO, DBI, DBT, DCAF5, DCAKD, DCD, DCK, DCXR, DDAH1, DDC, DDIT3, DECR1, DERA, DFFA, DGAT1, DGAT2, DGKD, DGKG, DGUOK, DHCR24, DHCR7, DHDH, DHODH, DHTKD1, DIABLO, DIMT1, DIO1, DIO2, DLAT, DLD, DLG4, DLST, DMGDH, DMPK, DMRTA1, DNAH8, DNAJC15, DNAJC19, DNASE2, DNER, DNM1, DNM2, DNM3, DNMT1, DOK7, DPEP1, DPP4, DRD1, DRD2, DRD3, DRD4, DRD5, DTD1, DTX3L, DTYMK, DUOX2, DUS2, DUSP10, DUSP3, DYM, DYRK1A, E2F1, E2F2, EBF1, EBF3, EBF4, ECI2, EDA, EDN1, EDN2, EDN3, EDNRA, EDNRB, EEF1A1, EEF1A2, EEF2, EEFSEC, EGF, EGFR, EGLN1, EGLN2, EGLN3, EGR1, EIF2AK2, EIF2AK3, EIF2S1, EIF3F, EIF4E, EIF5B, EIF6, ELANE, ELK1, ELOB, ELOC, ELOVL1, ELOVL2, ELOVL3, ELOVL6, EMC6, ENDOG, ENOSF1, ENPP1, ENPP2, ENPP6, ENPP7, ENTPD1, EP300, EPAS1, EPGN, EPHA1, EPO, EPX, ERBB2, ERBB3, ERH, ERN1, ERN2, ERP44, ERVW-1, ESR1, ESR2, ESRRA, ETFA, ETFB, ETFDH, ETNK1, ETNK2, EXOG, F11, F11R, F2, F2R, F2RL1, F2RL2, F2RL3, F3, F7, F8, F9, FA2H, FABP1, FABP2, FABP3, FABP4, FABP5, FABP6, FADS1, FADS2, FAH, FAM20C, FANCB, FANCD2, FANCL, FAR1, FAR2, FARS2, FARSA, FARSB, FAS, FASLG, FASN, FAU, FBXL15, FCER1A, FCER2, FCRL3, FDFT1, FDPS, FDX1, FECH, FEN1, FFAR1, FFAR2, FFAR4, FGA, FGB, FGF21, FGF7, FGG, FH, FHL2, FIP1L1, FKBP1C, FLAD1, FLT3, FLT3LG, FLVCR1, FMO3, FN1, FOS, FOSB, FOSL1, FOSL2, FOXM1, FOXO1, FOXP3, FPR1, FPR2, FPR3, FRAS1, FRY, FSHR, FST, FTH1, FTL, FTMT, FXN, FYN, G0S2, G6PD, GAA, GABBR1, GABRA1, GABRA2, GABRA3, GABRA4, GABRA5, GABRA6, GAD2, GADD45A, GAK, GAL, GALE, GALNS, GALR1, GALR2, GALR3, GAP43, GART, GAST, GATA2, GBA1, GBA2, GBE1, GBF1, GCDH, GCG, GCGR, GCH1, GCHFR, GCLC, GCLM, GCSH, GDA, GDF11, GDF15, GDNF, GFAP, GFM1, GFM2, GGACT, GGCT, GGT6, GGT7, GHRH, GHRHR, GHRL, GHSR, GIP, GIPR, GJA1, GJD2, GLI1, GLI2, GLIPR1, GLIPR2, GLO1, GLP1R, GLP2R, GLRA1, GLS, GLS2, GLTP, GLUL, GM2A, GMPR, GMPS, GNA11, GNA14, GNA15, GNAI1, GNAI2, GNAI3, GNAO1, GNAQ, GNAS, GNB1, GNG2, GNMT, GNPAT, GNRH1, GNRH2, GNRHR, GOLGA7, GOLPH3, GOT1, GOT1L1, GOT2, GPAT3, GPBAR1, GPCPD1, GPER1, GPI, GPLD1, GPR132, GPR162, GPR17, GPR18, GPR4, GPR55, GPR65, GPR68, GPR85, GPRC6A, GPT2, GPX1, GRHL1, GRIA2, GRK2, GRK5, GRM2, GRP, GRPR, GSK3B, GSR, GSS, GSTM1, GSTM2, GSTP1, GSTZ1, GTPBP6, GUCA1A, GUCY1A1, GUSB, GYPC, GYPE, GYS1, GYS2, GZMA, H2AX, H3-4, H6PD, HAAO, HACL1, HACL2, HADHA, HADHB, HAS2, HBA1, HBA2, HBB, HBD, HBE1, HBG1, HBG2, HBM, HBQ1, HBZ, HCAR1, HCAR2, HCK, HCRT, HCRTR1, HCRTR2, HDAC3, HDC, HDHD5, HEBP1, HELZ2, HERC5, HEXA, HEY1, HFE, HFM1, HGD, HGS, HIBCH, HIF1A, HIF1AN, HIF3A, HINT1, HINT2, HK1, HK2, HLA-A, HLCS, HMBS, HMCES, HMGB1, HMGCR, HMGCS1, HMGCS2, HMOX1, HMOX2, HNF4A, HNF4G, HNMT, HOMER1, HOMER2, HOXD13, HP, HPD, HPGD, HPGDS, HPRT1, HPX, HRAS, HRH1, HRH2, HRH3, HRH4, HS2ST1, HS3ST3A1, HSD11B1, HSD11B2, HSD17B1, HSD17B2, HSD17B3, HSD17B6, HSD17B7, HSD3B1, HSD3B2, HSF1, HSP90AA1, HSPA1A, HSPA2, HSPA4, HSPA5, HSPB1, HTR1A, HTR1B, HTR1D, HTR1E, HTR1F, HTR2A, HTR2B, HTR2C, HTR3A, HTR4, HTR5A, HTR6, HTR7, HTT, HYAL1, IAPP, ICAM1, ID1, IDH1, IDH2, IDH3A, IDH3B, IDH3G, IDUA, IFITM3, IFNAR1, IFNB1, IFNG, IGBP1, IGF1, IGF2, IGFBP3, IGK, IGLL5, IKBKB, IL10, IL12A, IL12B, IL13, IL17A, IL1A, IL1B, IL1RN, IL2, IL2RA, IL4, IL4I1, IL5, IL6, IMPA1, IMPDH1, IMPDH2, INS, INSR, IPPK, IRF1, IRF3, IRGM, IRS1, ISG15, ISYNA1, ITGA2, ITGAM, ITGB2, ITK, ITPA, IYD, JAK1, JAK2, JAK3, JMJD6, JUN, JUP, KARS1, KATNA1, KCNA4, KCNB1, KCNG3, KCNG4, KCNH1, KCNJ3, KCNJ8, KCNMA1, KCNN4, KCNQ1, KCNV2, KDM2A, KDM2B, KDM4A, KDR, KIFAP3, KISS1, KISS1R, KLF10, KLF7, KLK3, KLK5, KLRB1, KMO, KNG1, KPNA2, KRAS, KRIT1, KRTAP19-7, KYAT1, KYNU, LACC1, LACTB, LALBA, LAMTOR5, LCAT, LCK, LCMT1, LCMT2, LCN1, LCN2, LCT, LDLR, LEP, LGSN, LHCGR, LIME1, LIN9, LIPC, LIPE, LMBRD1, LMNA, LOC102724197, LOX, LPA, LPAR1, LPAR2, LPAR3, LPAR4, LPAR6, LPCAT1, LPCAT2, LPCAT4, LPL, LPO, LRP1, LRP2, LSM6, LTB4R, LTB4R2, LTC4S, LTF, LY96, LYPLA1, LYST, LYZ, MACF1, MADD, MAFF, MAOA, MAOB, MAP1B, MAP2, MAP3K7, MAPDA, MAPK1, MAPK10, MAPK14, MAPK3, MAPK8, MAPK9, MAPKAPK2, MAPKAPK5, MAPT, MARCKS, MARK3, MAT1A, MAVS, MB, MBNL1, MBOAT2, MC1R, MC2R, MC3R, MC4R, MC5R, MCCC2, MCEE, MCHR1, MCHR2, MCL1, MDH1, MDH2, MDM2, MDM4, ME1, ME2, ME3, MECP2, MED1, MED10, MED11, MED12, MED13, MED13L, MED14, MED15, MED16, MED17, MED18, MED19, MED20, MED21, MED22, MED23, MED24, MED25, MED26, MED27, MED29, MED30, MED31, MED4, MED6, MED7, MED8, MED9, MELTF, METTL2B, MFN2, MGAM, MGP, MIF, MITF, MLH1, MLN, MLNR, MLXIPL, MLYCD, MMAA, MMAB, MMACHC, MMADHC, MMD, MME, MMP1, MMP12, MMP13, MMP2, MMP3, MMP8, MMP9, MMUT, MOG, MOGAT2, MPO, MRPL11, MS4A2, MSH2, MSLN, MSMO1, MSRA, MSTN, MT-CO1, MT-CO2, MT-CO3, MT-CYB, MT-ND6, MT2A, MT4, MTERF1, MTERF3, MTHFR, MTMR1, MTMR2, MTMR6, MTMR7, MTNR1A, MTNR1B, MTOR, MTR, MTRR, MUC1, MUC2, MUC5B, MUSK, MVK, MYB, MYBBP1A, MYC, MYD88, MYLIP, NAA50, NAGA, NAGLU, NAMPT, NANOS2, NAPEPLD, NAPRT, NCF1, NCF2, NCOA1, NCOA2, NCOA3, NCOA6, NCOR1, NCOR2, NDUFA1, NDUFAB1, NECTIN1, NELFE, NELL1, NEU2, NFATC1, NFE2L2, NFKB1, NFKBIA, NFKBIB, NFS1, NFYA, NFYB, NFYC, NGF, NGFR, NKX3-1, NLGN4X, NLRC3, NMB, NMBR, NME1, NME4, NMNAT1, NMRK1, NMS, NMT1, NMT2, NMU, NMUR1, NMUR2, NNMT, NOD1, NOS1, NOS2, NOS3, NOTCH1, NOX4, NOX5, NPAS2, NPB, NPBWR1, NPBWR2, NPC1, NPC1L1, NPEPPS, NPFF, NPFFR1, NPFFR2, NPM1, NPPA, NPR1, NPS, NPSR1, NPW, NPY, NPY1R, NPY2R, NPY4R, NPY5R, NQO1, NR1H2, NR1H3, NR1H4, NR1I2, NR1I3, NR3C1, NR3C2, NR4A1, NRAS, NRF1, NT5C, NT5C1A, NT5C1B, NT5C2, NT5C3A, NT5E, NT5M, NTF3, NTRK1, NTS, NTSR1, NTSR2, NUDT4, NUDT6, OBP2A, ODC1, OGDH, OGDHL, OGG1, OGN, OGT, OLR1, OPLAH, OPN4, OPRD1, OPRK1, OPRL1, OPRM1, OR1D2, ORM1, OSTF1, OVGP1, OXA1L, OXCT1, OXCT2, OXER1, OXGR1, OXSM, OXT, OXTR, P2RY1, P2RY10, P2RY11, P2RY12, P2RY13, P2RY14, P2RY2, P2RY4, P2RY6, P3H1, P3H2, P4HA1, P4HA2, P4HA3, P4HB, PAEP, PAGR1, PAH, PAICS, PALM, PAM, PAM16, PANK1, PANK2, PANK3, PANK4, PAPOLA, PAPOLB, PAPOLG, PARP1, PARP12, PCBD1, PCBD2, PCK2, PCLAF, PCNA, PCOLCE, PCSK1, PCSK7, PCSK9, PCYT1A, PCYT1B, PDC, PDE2A, PDE4A, PDE5A, PDGFA, PDGFRB, PDHA1, PDHX, PDIA3, PDK1, PDK4, PDP1, PDX1, PDYN, PEDS1, PELO, PEMT, PENK, PER3, PEX11A, PFKFB3, PFKFB4, PFKM, PGA3, PGA4, PGAM1, PGD, PGLS, PGPEP1, PGR, PGS1, PHLPP1, PHOSPHO1, PHPT1, PHYH, PI4K2A, PI4KA, PIK3CA, PIK3CB, PIK3CG, PIK3IP1, PIK3R1, PIK3R2, PIK3R3, PIM1, PIP, PISD, PITPNB, PKIA, PKLR, PLA2G10, PLA2G12A, PLA2G12B, PLA2G1B, PLA2G2A, PLA2G2C, PLA2G2D, PLA2G2E, PLA2G2F, PLA2G3, PLA2G4A, PLA2G4B, PLA2G4C, PLA2G4D, PLA2G4E, PLA2G4F, PLA2G5, PLA2G6, PLAAT3, PLAT, PLAU, PLAUR, PLB1, PLBD1, PLCB1, PLCB2, PLCB3, PLCB4, PLCG1, PLD1, PLD2, PLD3, PLD4, PLD6, PLEK, PLEKHA1, PLEKHF1, PLG, PLIN2, PLK1, PLOD1, PLOD2, PLOD3, PLPP6, PLTP, PMCH, PMP2, PMP22, PNLIP, PNN, PNOC, PNP, PNPLA8, PNPT1, POLB, POMC, POMZP3, PON1, PON2, POR, PPA1, PPARA, PPARD, PPARG, PPARGC1A, PPAT, PPBP, PPCDC, PPCS, PPIA, PPIC, PPIF, PPM1A, PPOX, PPP1R12A, PPP1R14A, PPP3CA, PPP3R1, PPT1, PPT2, PPY, PRDM16, PRDX5, PRDX6, PREP, PREPL, PRKAA1, PRKAA2, PRKAB1, PRKAB2, PRKACA, PRKACB, PRKACG, PRKAG1, PRKAG2, PRKAR2A, PRKCA, PRKCB, PRKCD, PRKCE, PRKCG, PRKCH, PRKG1, PRKG2, PRKX, PRL, PROC, PRODH, PROK1, PROK2, PROKR1, PROKR2, PROZ, PRPH2, PRSS1, PRSS3, PRSS58, PRSS8, PRTFDC1, PSAT1, PSMD3, PTAFR, PTDSS1, PTDSS2, PTEN, PTGDR, PTGDR2, PTGDS, PTGER1, PTGER2, PTGER3, PTGER4, PTGES, PTGFR, PTGIR, PTGIS, PTGR2, PTGS1, PTGS2, PTH, PTH1R, PTH2, PTH2R, PTHLH, PTK2, PTK2B, PTPA, PTPN1, PTPN11, PTPN2, PTPN3, PTPN6, PTPN7, PTPRD, PTPRF, PTPRG, PTRH1, PUDP, PUM1, PUM2, PURB, PVR, PYGB, PYGL, PYGM, PYY, QDPR, QPCT, QPRT, QRFP, QRFPR, QSOX1, RAB1A, RAB1B, RAB3A, RAB4A, RAB6A, RABEP1, RAC1, RAC2, RAC3, RAD51, RAD52, RAF1, RALA, RAPSN, RARB, RASA1, RASGRF2, RASSF1, RB1, RBL2, RBM23, RBM39, RBP1, RBP2, RBX1, RCL1, RCVRN, RDH12, RDH14, RELA, REN, REV3L, REXO2, RFK, RGL1, RGN, RGS1, RGS10, RGS14, RGS18, RGS19, RGS2, RGS20, RGS4, RGS6, RGS7, RHAG, RHEB, RHO, RHOA, RHOBTB1, RHOG, RIDA, RLN2, RNASE1, RNASE3, RNASEH1, RNASEH2A, RNASEL, RNF130, RNF4, RNH1, RORA, RPGRIP1, RPIA, RPL11, RPL23, RPL37A, RPL4, RPL7, RPL8, RPL9, RPLP0, RPS3, RPS6KA3, RPS6KA5, RPS6KB1, RRAGB, RRAGC, RRAGD, RRM1, RS1, RSF1, RSL24D1, RTCA, RTN4IP1, RUNX1T1, RUNX2, RXFP1, RXFP2, RXFP3, RXFP4, RXRA, S100A12, S100A4, S100A7, S100A8, S100A9, S100B, S1PR1, S1PR2, S1PR3, S1PR4, S1PR5, SAA4, SAGE1, SC5D, SCAI, SCARB1, SCD, SCD5, SCN2A, SCNN1A, SCNN1G, SCP2, SCT, SCTR, SDHA, SDHAF1, SDHB, SDHC, SDHD, SEC14L2, SEC14L3, SEC14L4, SEC62, SELE, SELENOI, SELP, SEMA6A, SEMA6B, SEMA6D, SENP8, SERPINA1, SERPINA10, SERPINA5, SERPINC1, SERPIND1, SERPINE1, SERPINH1, SFTPB, SFTPC, SGCB, SGCG, SGMS1, SGMS2, SH2B2, SH2D1A, SH3BGRL, SHMT1, SI, SIGLEC1, SIGMAR1, SIK1, SIN3A, SIRPB1, SIRT1, SLC10A2, SLC13A1, SLC13A2, SLC13A3, SLC13A5, SLC16A1, SLC16A10, SLC16A7, SLC18A2, SLC18A3, SLC19A1, SLC19A2, SLC19A3, SLC1A2, SLC1A3, SLC1A5, SLC22A1, SLC22A2, SLC22A3, SLC22A4, SLC22A5, SLC22A6, SLC22A8, SLC25A1, SLC25A10, SLC25A3, SLC25A4, SLC27A1, SLC27A2, SLC27A4, SLC28A1, SLC28A2, SLC28A3, SLC29A1, SLC29A2, SLC29A3, SLC29A4, SLC2A1, SLC2A2, SLC2A4, SLC35A2, SLC3A1, SLC3A2, SLC43A1, SLC43A2, SLC44A1, SLC44A2, SLC44A3, SLC44A4, SLC44A5, SLC4A4, SLC52A1, SLC52A3, SLC5A5, SLC5A6, SLC5A7, SLC6A19, SLC6A2, SLC6A4, SLC7A5, SLC7A8, SLCO1B1, SLCO1B3, SLCO2B1, SLPI, SMAD2, SMARCD3, SMC2, SMN1, SMPD1, SMPD2, SMPD3, SMPD4, SMTN, SMUG1, SMURF1, SNCA, SND1, SNRPB, SNRPD3, SNU13, SOAT1, SOCS3, SOCS5, SOD1, SOD2, SOD3, SORD, SP1, SPACA5, SPEG, SPEN, SPOUT1, SPP1, SPTA1, SPTAN1, SPTBN5, SPTLC1, SPTLC2, SRC, SREBF1, SREBF2, SRM, SRMS, SRPK1, SRPK2, SRPK3, SRPRA, SRPX2, SST, SSTR1, SSTR2, SSTR3, SSTR4, SSTR5, STAR, STAT1, STAT3, STAT5B, STEAP3, STK11, STK17B, STMN4, STRADA, SUCLA2, SUCLG1, SUCLG2, SUCNR1, SULT1A1, SULT1A2, SULT1A3, SULT1E1, SULT2A1, SULT4A1, SUV39H1, SYT1, TAAR1, TAC1, TAC3, TACR1, TACR2, TACR3, TALDO1, TANK, TAP1, TAT, TBC1D1, TBC1D10A, TBC1D13, TBC1D4, TBK1, TBL1X, TBL1XR1, TBL1Y, TBL2, TBL3, TBX21, TBXA2R, TBXAS1, TCFL5, TCN1, TCN2, TDO2, TDP1, TDRD7, TEAD1, TEAD2, TEAD3, TEAD4, TEC, TEK, TEP1, TERF1, TERF2IP, TERT, TF, TFAM, TFAP2A, TFB1M, TFB2M, TFDP1, TFIP11, TFRC, TGFB1, TGM5, TGS1, TH, THBD, THBS1, THTPA, TIAM1, TIAM2, TJP2, TKT, TKTL1, TLR2, TLR4, TLR7, TLR8, TLR9, TMEM216, TMEM43, TMLHE, TNF, TNFRSF10A, TNFRSF10B, TNFRSF11A, TNFRSF11B, TNFRSF1A, TNFRSF21, TNFRSF25, TNFSF10, TNFSF11, TNFSF13B, TOP1, TOP1MT, TOP2A, TOP2B, TP53, TP53I11, TP63, TP73, TPI1, TPK1, TPMT, TPO, TPSG1, TRADD, TRAPPC1, TRAPPC2, TRAPPC3, TRAPPC4, TRAPPC5, TRAPPC6A, TRAPPC6B, TRDMT1, TRH, TRHR, TRIB3, TRIM61, TRPA1, TRPM1, TRPM2, TRPM4, TRPM8, TRPV1, TRPV4, TRPV6, TSC2, TSHR, TSPO, TUBB4A, TUFM, TXNIP, TXNRD1, TYMP, TYMS, TYR, TYW3, UBA52, UCK2, UCP1, UCP2, UCP3, UGP2, UGT1A1, UGT1A10, UGT1A3, UGT1A4, UGT1A6, UGT1A7, UGT1A8, UGT1A9, UGT2A1, UGT2B10, UGT2B15, UGT2B4, UGT2B7, UGT3A1, UMPS, UNG, UPP1, UPP2, UROD, UROS, USP15, UST, UTS2, UTS2B, UTS2R, VAMP2, VAMP3, VAV2, VCAM1, VCAN, VEGFA, VHL, VILL, VIP, VIPR1, VIPR2, VNN1, VNN2, VOPP1, VPS13A, VRK2, WEE1, WNT16, WWTR1, XBP1, XCL1, XCL2, XCR1, XDH, XIAP, XIRP1, XRCC2, YAP1, YES1, YME1L1, YWHAH, ZBP1, ZDHHC13, ZDHHC17, ZDHHC2, ZDHHC3, ZDHHC9, ZP3, ZRANB2

Column: 4050714.f1.xlsx-Table_S3-Unnamed_1
Genes (81): ABCA1, ABCB11, ABCC8, ABCC9, ACAT1, ACSL4, ALOX5, AMY2A, BCL2, CALCR, CFTR, CHUK, CPE, CPT1A, CTSD, DPP4, EGFR, EHHADH, GAA, GANAB, GANC, GLP1R, HGF, HLA-DQA2, HLA-DQB1, IDE, IFNG, IGF1R, IGFBP7, IKBKB, INSR, ITGA4, ITGB7, JAK1, JAK2, JAK3, KCNJ1, KCNJ11, KCNJ5, KCNJ8, KCNMA1, KDR, LRP2, MGAM, MPO, PCSK1, PCSK2, PLA2G1B, PPARG, PRKAA1, PRKAB1, PTGS1, PTGS2, RAMP1, RAMP2, RAMP3, RB1, S100P, SI, SLC5A1, SLC5A2, SLC7A11, SYTL4, TBXAS1, TNF, TOP2A, TPMT, TUBA1A, TUBA1B, TUBA1C, TUBA3C, TUBA3D, TUBA4A, TUBA8, TUBB, TUBB1, TUBB3, TUBB4A, TUBB4B, TYMS, VEGFA

Column: 4050714.f1.xlsx-Table_S8-Unnamed_4
Genes (38): ADORA1, ADRA2C, AKR1B1, AKR1C3, BIRC5, CA9, CASP8, CAT, CCL2, CDK1, CDK2, CXCL8, DRD2, DRD4, EGFR, F3, FLT3, FOS, GCG, GSK3B, HMGCR, IFNG, IL4, INSR, JUN, LCK, MAPK1, MAPK14, NFKBIA, NOS3, PARP1, PPARD, PREP, RELA, SRC, TP53, UGT1A10, XDH

Column: ECAM2018-4050714.nxml--Common_targets
Caption: DM, and GC was 8, 6, and 3, respectively. As can be seen from **Table 3**  Common targets shared between BXXXT and approved drugsTNFPTGS2, PTGS1, ALOX5, PPARG, MPOALOX5, PTGS2, PTGS1, PPARG, PLA2G1BPPARG, PTGS2, PTGS1, ALOX5IFNGINSR,RB1INSRMGAMPPARGABCA1VEGFATOP2AEGFRBCL2
Genes (10): ABCA1, BCL2, EGFR, IFNG, INSR, MGAM, PPARG, TNF, TOP2A, VEGFA
